Gene lists read by software from the paper's tables and supplementary files (Rummagene). Names were converted to human gene symbols, whatever the organism studied; row order is not kept.

Genes (6): ABCA10 ABCA5 ABCA8 ABCC1 ABCF2 ABCF3
Column: 3399311.f1.docx-0-Gene
Caption: Tables 1S–8S and Figures 1S–3S have been added to Supplementary Materials, which are freely available in Supplementary materials. Table S1: t-test and ROC analysis of ABC transporter family members according to the GSE44861 database. Table S2: t-test and ROC analysis of ABC transporter family members according to the GSE9348 database. Table S3: ABCA5 expression analysis according to the Oncomine database. Table S4: ABCA8 expression analysis according to the Oncomine database. Table S5: ABCC1 expression analysis according to the Oncomine database. Table S6: Results of GO enrichment analysis in biological process (BP). Table S7: Chemical interactions of ABCA5 according to CTD database. Table S8: Target genes of ABCA5 according to CTD database. Figure S1: Distribution of the ABCA5 gene in different datasets. Figure S2: The mRNA expression of ABCA5, ABCA8, and ABCC1 in different types of cancer by Oncomine analysis. (The number in the colored cell represents the number of analyses meeting thresholds. The cell color is determined by the gene rank. The more intense red (overexpression) or blue (underexpression) indicates a more highly significant overexpressed or underexpressed gene.) Figure S3: Pan-cancer analysis of ABCA5 and immune cells. (Immune checkpoint: The heat map of immune checkpoint-related gene expression. The abscissa represents different immune checkpoint-related gene, and the ordinate represents different tumor tissues. Each box in the figure represents the correlation analysis between the expression of the selected gene and the immune checkpoint in corresponding tumors. ∗P < 0.05, ∗∗P < 0.01, ∗∗∗P < 0.001∗∗∗p < 0.001, asterisks (∗) stand for significance levels. Different colors represent the changes of correlation coefficients. Immune correlations: The heat map of ABCA5 immune score and ABCA5 gene expression in multiple tumor tissues. The abscissa represents different tumor tissues, and the ordinate represents different immune score. Different colors represent the correlation coefficients. Negative values indicate negative correlations and positive values indicate positive correlations; and the deeper the color, the stronger the correlation. ∗P < 0.05, ∗∗P < 0.01, ∗∗∗P < 0.001, asterisks (∗) stand for significance levels. The statistical difference between two groups was compared through the Wilcoxon test)  Click here for additional data file

Genes (5): ABCA10 ABCA5 ABCA8 ABCC1 ABCF2
Column: 3399311.f1.docx-1-Gene

Paper: PMC9242773
